Paper: PMC11022356
Gene lists read by software from the paper's tables and supplementary files (Rummagene). Names were converted to human gene symbols, whatever the organism studied; row order is not kept.

Column: 12903_2024_4209_MOESM1_ESM.docx-0-Gene
Genes (10): ACTB CALCA CALCB IL1B IL6 NPY PIEZO1 PIEZO2 TAC1 TNF
